Paper: PMC8552654
Source: Rummagene, which extracts columns of genes from supplementary tables. Genes are given as human symbols even where the study used another organism, and not in the table's order.

Column: spectrum.00496-21.pdf-1-Symbol
Genes (45): ACADS APBB1IP ARF1 ARPC2 C1QBP CAPRIN1 DNAJB11 DYNC1LI1 EEF1E1 EIF3I FCGR1A FTL GATM H1-10 H6PD HIGD1A HNRNPL HNRNPUL2 LAMTOR1 LGALS9 LMNB2 LUC7L3 MAPK1 MEPCE NDUFA12 NUP155 PCYOX1L PLOD1 PSAT1 PUS1 RPL17 SCAMP3 SCLY SIRPA SNX9 TAOK3 TARS1 TARS2 TERF2IP THRAP3 TIA1 TMX1 TSN UFD1 USP14

Column: spectrum.00496-21.pdf-2-Symbol
Genes (44): AGO2 ALOX5AP ATAD3A BCLAF1 CALU CBX3 CLTA COX17 COXFA4 EDF1 GET3 GGH GOLGB1 GUK1 HAX1 HDHD2 IDH3B ITGA4 JUN MOGS MRPL39 MRPL45 MRPS7 NDRG1 NDUFS2 NUP205 NUP214 PCYT1A PDS5A PFDN4 PPIF PPP5C PREP RALY RANBP3 RNASE2 RPS6KA3 RSL1D1 SQLE TM9SF4 TOMM40 TRA2B TSFM ZC3H4

Column: spectrum00496-21_supp_1_seq2.xlsx-YopJC172A_vs_wt_Yersinia-Symbol; spectrum00496-21_supp_1_seq2.xlsx-wt_Yersinia_vs_Ctrl-Symbol
Genes (2002): A2M AAAS AAK1 AARS1 AARS2 AASDHPPT ABCD1 ABCD3 ABCE1 ABHD10 ABHD11 ABHD12 ABHD14B ABHD16A ABI1 ABRAXAS2 ACAA1 ACAA2 ACAD8 ACAD9 ACADM ACADS ACADVL ACAT1 ACAT2 ACBD3 ACIN1 ACLY ACO1 ACO2 ACOT2 ACOT9 ACOX1 ACP1 ACP3 ACSL1 ACSL3 ACSL4 ACTB ACTL6A ACTN1 ACTR1A ACTR2 ACTR3 ACTR3B ACY1 ADAM10 ADAM8 ADAR ADGRE5 ADH5 ADK ADPGK ADRM1 ADSL ADSS2 AFG3L2 AGA AGK AGO2 AGPS AGT AHCY AHNAK AHNAK2 AIFM1 AIMP1 AIMP2 AIP AK1 AK2 AK3 AKR1A1 AKR1B1 AKR7A2 ALAD ALB ALCAM ALDH16A1 ALDH18A1 ALDH1B1 ALDH1L1 ALDH1L2 ALDH2 ALDH5A1 ALDH6A1 ALDH9A1 ALDOA ALDOC ALOX5AP ALYREF AMPD2 AMPD3 ANK2 ANKH ANO6 ANP32A ANP32B ANP32E ANPEP ANXA1 ANXA11 ANXA2 ANXA4 ANXA5 ANXA6 ANXA7 AP1B1 AP1M1 AP2A1 AP2A2 AP2M1 AP3B1 AP3D1 AP3M1 APBB1IP APEH APEX1 API5 APMAP APOBR APOE APOOL APPL1 APRT ARAP1 ARCN1 ARF1 ARF4 ARF5 ARF6 ARHGAP1 ARHGAP18 ARHGAP30 ARHGAP4 ARHGAP45 ARHGDIA ARHGDIB ARHGEF1 ARHGEF2 ARHGEF6 ARL6IP5 ARL8B ARMC8 ARPC1B ARPC2 ARPC3 ARPC4 ARPC5 ARPC5L ARRB1 ARRB2 ASAH1 ASS1 ATAD3A ATG3 ATG7 ATIC ATL3 ATP12A ATP13A1 ATP1A1 ATP1B3 ATP2A2 ATP2B1 ATP5F1A ATP5F1B ATP5F1C ATP5F1D ATP5ME ATP5MF ATP5MG ATP5MK ATP5PB ATP5PD ATP5PO ATP6V0A1 ATP6V0D1 ATP6V1A ATP6V1B2 ATP6V1C1 ATP6V1D ATP6V1E1 ATP6V1G1 ATP6V1H ATXN10 ATXN2L B2M B3GAT3 BAG6 BASP1 BAX BAZ1B BAZ2B BCAP31 BCAS2 BCAT1 BCKDHA BCL2L13 BCLAF1 BID BIN2 BLM BLMH BLTP1 BLVRA BOD1L1 BPNT1 BRI3BP BROX BSG BST1 BTF3L4 BUB3 BZW1 C1QBP CA2 CAB39 CAB39L CACNG8 CACYBP CAD CADM1 CALR CALU CAMK1 CAMK2D CAND1 CANX CAP1 CAPG CAPN1 CAPN2 CAPNS1 CAPRIN1 CAPZA1 CAPZA2 CAPZB CARD9 CARS1 CARS2 CAST CAT CBL CBR1 CBR3 CBX3 CCAR1 CCAR2 CCDC134 CCDC47 CCNK CCT2 CCT3 CCT4 CCT5 CCT6A CCT7 CCT8 CD109 CD14 CD276 CD33 CD36 CD44 CD63 CD68 CD81 CDC37 CDC42 CDC5L CDC73 CDIPT CDK13 CDK4 CDK5 CDK5RAP3 CDK6 CDKN2AIP CDKN2C CDV3 CELF1 CELF2 CEP170 CES1 CFL1 CHCHD3 CHD3 CHD4 CHI3L1 CHID1 CHMP2A CHMP4B CHMP5 CHMP6 CHORDC1 CIAO2A CKAP4 CKAP5 CKB CLIC1 CLIC4 CLIC5 CLINT1 CLPB CLPP CLPTM1 CLPX CLTA CLTB CLTC CMAS CMPK1 CNBP CNDP2 CNN2 CNOT1 CNP CNPY2 CNPY3 COL1A2 COL27A1 COL2A1 COL6A1 COLGALT1 COMT COPA COPB1 COPB2 COPE COPG1 COPS2 COPS3 COPS4 COPS5 COPS6 COPZ1 COQ5 COQ8A COQ9 CORO1A CORO1B CORO1C COTL1 COX17 COX20 COX4I1 COX5A COX5B COX7A2 COXFA4 CPM CPNE1 CPNE2 CPNE5 CPOX CPPED1 CPQ CPSF1 CPSF2 CPSF3 CPSF4 CPSF6 CPSF7 CPT1A CPT2 CPVL CRKL CRTAP CS CSDE1 CSE1L CSK CSNK2A3 CSNK2B CSRP1 CSTA CSTB CSTF1 CSTF2 CSTF2T CSTF3 CTBP1 CTNNBL1 CTPS1 CTSA CTSB CTSC CTSD CTSL CTSS CTSZ CUL4B CYB5B CYB5R1 CYB5R3 CYBA CYBB CYC1 CYCS CYFIP1 CYP2S1 CYP51A1 CYRIB CYTH4 DAB2 DAD1 DAP3 DARS1 DARS2 DAZAP1 DBI DBN1 DBNL DCAF7 DCD DCK DCPS DCTN1 DCTN2 DCXR DDB1 DDI2 DDOST DDRGK1 DDT DDX1 DDX17 DDX19A DDX21 DDX23 DDX27 DDX39B DDX3X DDX42 DDX46 DDX5 DDX50 DDX54 DDX6 DECR1 DEF6 DEK DENND3 DENR DERL1 DGLUCY DHCR24 DHCR7 DHODH DHRS4 DHRS7 DHRS7B DHX15 DHX16 DHX30 DHX9 DIABLO DIAPH1 DKC1 DLAT DLD DLST DNAH2 DNAJA1 DNAJA2 DNAJB1 DNAJB11 DNAJC10 DNAJC13 DNAJC3 DNAJC5 DNAJC8 DNASE2 DNM1L DNM2 DNM3 DNMT1 DOCK10 DOCK2 DOCK8 DOK2 DPM1 DPP3 DPP7 DPP9 DPYSL2 DRG1 DSTN DTYMK DUSP3 DUT DYNC1H1 DYNC1I2 DYNC1LI1 DYNC1LI2 DYSF ECH1 ECHDC1 ECHS1 ECI1 ECM1 EDC4 EDF1 EEA1 EEF1A1 EEF1B2 EEF1D EEF1E1 EEF1G EEF2 EFHD2 EFTUD2 EGLN1 EHBP1L1 EHD1 EHD4 EIF2A EIF2B1 EIF2B4 EIF2S1 EIF2S2 EIF2S3 EIF3A EIF3B EIF3C EIF3E EIF3F EIF3G EIF3H EIF3I EIF3J EIF3K EIF3L EIF3M EIF4A1 EIF4A3 EIF4B EIF4E EIF4G1 EIF4G2 EIF4G3 EIF4H EIF5A EIF6 ELAVL1 ELMO2 ELOB ELOC ELOVL1 EMC1 EMC2 EMC3 EML2 EML4 ENG ENO1 EPB41L2 EPHX1 EPN1 EPPK1 EPRS1 EPS15 EPS15L1 ERAP1 ERH ERLIN2 ERMP1 ERO1A ERP29 ERP44 ESD ESYT1 ESYT2 ETF1 ETFA ETFB ETFDH ETHE1 EVI2B EVL EWSR1 EXOC4 EXOSC4 EXOSC9 F11R FABP4 FABP5 FAF1 FAF2 FAH FAM120A FAM3C FAR1 FAR2 FARSA FARSB FASN FBL FBP1 FCER1G FCGR1A FCGRT FDFT1 FDPS FEN1 FERMT3 FGFR2 FH FHL1 FIP1L1 FKBP15 FKBP1A FKBP3 FKBP4 FKBP5 FKBP8 FLG FLII FLNB FMNL1 FMNL2 FNDC3A FSCN1 FTL FUBP1 FUBP3 FUCA1 FUS FYN G3BP1 G3BP2 G6PD GAA GALM GANAB GAPDH GARS1 GART GATAD2A GATAD2B GATM GBA1 GBE1 GCDH GCLC GCN1 GDAP2 GDI2 GET3 GFM1 GFPT1 GFUS GGH GGT1 GHDC GIGYF2 GLA GLB1 GLG1 GLIPR2 GLMN GLO1 GLOD4 GLRX5 GLS GLUD1 GLUL GLYR1 GMFB GMFG GMIP GMPPA GMPS GNA13 GNAI2 GNAQ GNB1 GNL3 GNPDA1 GNS GOLGA2 GOLGA3 GOLGA5 GOLGB1 GOLIM4 GOLT1B GORASP2 GOSR1 GOT2 GPD2 GPI GPN1 GPNMB GPS1 GPX1 GRAMD4 GRB2 GRHPR GRK2 GRN GRPEL1 GSN GSR GSS GSTK1 GSTM3 GSTO1 GSTP1 GSTZ1 GTF2F2 GTF2I GUK1 GUSB H1-0 H1-10 H1-4 H1-5 H6PD HACD3 HADH HADHA HADHB HARS1 HARS2 HAT1 HAX1 HCFC1 HCLS1 HDAC1 HDDC2 HDGF HDGFL2 HDHD2 HDHD5 HDLBP HEBP1 HEBP2 HEXA HEXB HIBADH HIBCH HIGD1A HINT2 HK1 HLA-A HLA-B HLA-C HM13 HMGB1 HMGB2 HMGB3 HMGCL HMOX1 HMOX2 HNRNPA0 HNRNPA1 HNRNPA2B1 HNRNPA3 HNRNPAB HNRNPC HNRNPD HNRNPDL HNRNPF HNRNPH1 HNRNPH3 HNRNPK HNRNPL HNRNPLL HNRNPM HNRNPR HNRNPU HNRNPUL1 HNRNPUL2 HP1BP3 HPCAL1 HPRT1 HRNR HS2ST1 HSD17B10 HSD17B11 HSD17B12 HSD17B4 HSDL2 HSP90AB1 HSP90B1 HSPA4 HSPA4L HSPA5 HSPA8 HSPA9 HSPB1 HSPBP1 HSPD1 HSPE1 HSPH1 HTATSF1 HUWE1 HVCN1 HYOU1 IARS1 IARS2 IBA57 ICAM1 IDH1 IDH2 IDH3A IDH3B IDH3G IDI1 IFI16 IFI30 IFI35 IGF2BP2 IGF2R IK IL18 IL4I1 ILF2 ILF3 ILK IMMT IMPA1 IMPDH1 IMPDH2 INF2 INPP5D INPPL1 INTS1 INTS3 IPO4 IPO5 IPO7 IPO9 IQGAP1 IQGAP2 IQGAP3 IRAG2 IRF2BP2 IRGQ IST1 ITGA4 ITGA5 ITGAL ITGAM ITGAV ITGAX ITGB1 ITGB2 ITGB5 ITGB7 ITPR1 IVD JUN KARS1 KCNAB2 KCTD12 KHDRBS1 KHSRP KIF5B KLC1 KMT2A KPNA1 KPNA2 KPNA3 KPNA4 KPNB1 KRR1 KRT1 KRT10 KRT84 KRT9 KTN1 KYAT3 KYNU LACTB LACTB2 LAIR1 LAMP1 LAMTOR1 LAP3 LARP7 LARS1 LASP1 LAT2 LBR LCP1 LDAH LDHA LDHB LEMD2 LEMD3 LETM1 LGALS1 LGALS3 LGALS9 LGALS9C LIMS1 LIPA LMAN1 LMAN2 LMNA LMNB1 LMNB2 LONP1 LPCAT2 LPP LPXN LRCH1 LRCH4 LRP1 LRPAP1 LRPPRC LRRC47 LRRC59 LRRC8C LRRFIP1 LSM3 LSP1 LSS LTA4H LTF LUC7L2 LUC7L3 LUZP1 LYN LYPLA1 LYPLAL1 M6PR MACF1 MACROH2A1 MAD1L1 MAGOH MAGT1 MAN1B1 MAN2B1 MAN2B2 MANF MAP1S MAP2K1 MAP2K2 MAP4 MAP4K4 MAPK1 MAPK14 MAPK3 MAPRE1 MARCKS MARCKSL1 MARK2 MARS1 MAT2A MAT2B MATR3 MAVS MBNL1 MBOAT7 MCCC1 MCCC2 MCM2 MCM3 MCM4 MCM5 MCM6 MCM7 MDH1 MDH2 ME2 MEF2D MEPCE MESD MFSD1 MGAT1 MGST1 MIA2 MIA3 MICAL1 MIF MLEC MMAB MMP14 MMP9 MMUT MNDA MOB1A MOGS MOV10 MRC2 MRE11 MRPL12 MRPL15 MRPL17 MRPL3 MRPL37 MRPL38 MRPL39 MRPL44 MRPL45 MRPL46 MRPL49 MRPS22 MRPS23 MRPS27 MRPS31 MRPS34 MRPS7 MRPS9 MSN MSR1 MSRA MTA2 MTCH2 MTDH MTHFD1 MTHFD1L MTHFD2 MTIF2 MTPN MTREX MTSS1 MVD MVP MX2 MYBBP1A MYDGF MYG1 MYH14 MYH9 MYL12B MYL6 MYL6B MYO18A MYO1E MYO1F MYO1G MYO6 MYO9B MYOF NAA15 NACA NADK2 NAE1 NAGA NAGK NAMPT NANS NAP1L1 NAP1L4 NAPA NAPRT NARS1 NASP NAT10 NAXE NCBP1 NCEH1 NCF4 NCK1 NCK2 NCLN NCSTN NDRG1 NDUFA10 NDUFA12 NDUFA5 NDUFA9 NDUFB10 NDUFB4 NDUFB9 NDUFS1 NDUFS2 NDUFS3 NDUFS6 NDUFS7 NDUFS8 NDUFV1 NDUFV2 NECAP2 NEK9 NELFB NENF NES NFKB1 NIBAN1 NIBAN2 NIPSNAP1 NIPSNAP2 NIPSNAP3A NISCH NIT2 NLN NLRX1 NME1 NMI NMT1 NNT NOL6 NONO NOP2 NOP56 NOP58 NPC1 NPC2 NPEPPS NPM1 NPTN NQO1 NR3C1 NRAS NRDC NRP1 NSDHL NSF NSUN2 NTPCR NUCB1 NUCB2 NUCLEOLIN NUDC NUDCD1 NUDT14 NUDT21 NUMA1 NUP107 NUP155 NUP188 NUP205 NUP210 NUP214 NUP35 NUP43 NUP50 NUP54 NUP85 NUP88 NUP93 OAS2 OAS3 OAT OCIAD1 OGDH OGFR OGT OLA1 OPA1 OPLAH OSBP OSBPL3 OSBPL8 OSBPL9 OSTC OSTF1 OTUB1 OXCT1 OXR1 OXSM P2RX4 P3H1 P4HA1 P4HB PA2G4 PABPC1 PABPC4 PABPN1 PACSIN2 PAFAH1B1 PAFAH1B3 PAICS PAK2 PAPOLA PAPSS1 PARK7 PARP1 PARVG PBDC1 PBXIP1 PCBP1 PCCB PCK2 PCM1 PCMT1 PCNA PCYOX1 PCYOX1L PCYT1A PDAP1 PDCD10 PDCD11 PDCD5 PDCD6 PDCD6IP PDHA1 PDHB PDHX PDIA3 PDIA4 PDIA6 PDLIM5 PDLIM7 PDP1 PDS5A PDS5B PEBP1 PECAM1 PELP1 PEPD PES1 PEX11B PFDN2 PFDN4 PFDN5 PFKFB3 PFKL PFKP PFN1 PGAM1 PGAM5 PGD PGK1 PGLS PGM2 PGP PGRMC1 PGRMC2 PHB1 PHB2 PHGDH PI4K2A PICALM PIH1D1 PIK3R1 PIP4K2A PITPNB PKM PKN1 PLA2G15 PLA2G4C PLAA PLAUR PLCB2 PLCB3 PLCG2 PLD3 PLEC PLEK PLEKHO2 PLGRKT PLIN2 PLIN3 PLOD1 PLOD3 PLPBP PLRG1 PLS1 PLXNB2 PML PMPCA PMPCB PNN PNP PNPLA6 POFUT1 POLDIP2 POLDIP3 POLR2H POP1 POR PPA1 PPA2 PPCS PPIA PPIB PPID PPIE PPIF PPIH PPIL1 PPM1F PPM1G PPP1CB PPP1R12B PPP1R7 PPP1R9B PPP2CA PPP2R1A PPP2R2A PPP2R5A PPP2R5D PPP3CA PPP5C PPP6C PPT1 PRCP PRDX1 PRDX2 PRDX3 PRDX4 PRDX5 PRDX6 PREB PREP PRKAR1A PRKAR2A PRKCD PRKCSH PRKDC PRMT1 PRMT5 PRPF19 PRPF3 PRPF31 PRPF4 PRPF40A PRPF6 PRPF8 PRPS1L1 PRRC2C PSAP PSAT1 PSMA1 PSMA2 PSMA3 PSMA4 PSMA5 PSMA6 PSMA7 PSMB1 PSMB2 PSMB3 PSMB4 PSMB6 PSMB8 PSMB9 PSMC1 PSMC2 PSMC3 PSMC4 PSMC5 PSMC6 PSMD1 PSMD11 PSMD12 PSMD13 PSMD14 PSMD2 PSMD3 PSMD4 PSMD5 PSMD6 PSMD7 PSMD8 PSMD9 PSME1 PSME2 PSME3 PSMG1 PSPC1 PTBP1 PTCD3 PTDSS1 PTGES2 PTGES3 PTGS1 PTK2B PTMA PTPN1 PTPN11 PTPN12 PTPN23 PTPN6 PTPN7 PTPRC PTPRE PTPRJ PTRH2 PUF60 PURA PURB PUS1 PXN PYCARD PYCR2 PYGB PYGL PYGM PYM1 QARS1 QDPR QKI QPRT RAB11B RAB14 RAB18 RAB21 RAB27A RAB29 RAB2A RAB31 RAB32 RAB3GAP2 RAB44 RAB5C RAB6A RAB7A RAB7B RABGGTA RAC2 RACK1 RAD21 RAD23B RAD50 RAE1 RALA RALY RAN RANBP1 RANBP10 RANBP2 RANBP3 RANGAP1 RAP1A RAP1GDS1 RAP2B RAP2C RARS1 RASA1 RAVER1 RBBP4 RBBP7 RBM12 RBM14 RBM15 RBM25 RBM3 RBM34 RBM39 RBM42 RBM47 RBM8A RBMX RBMXL3 RBX1 RCC1 RCC2 RCN1 RCN2 RDH11 RECQL RENBP RER1 RFC4 RHOA RHOG RHOT1 RHOT2 RIDA RMDN1 RMDN3 RMND1 RNASE2 RNASEH2A RNASEH2B RNASET2 RNF213 RNH1 RNPEP RO60 ROCK1 RP2 RPA1 RPL10 RPL10A RPL11 RPL12 RPL13 RPL13A RPL14 RPL15 RPL17 RPL18 RPL18A RPL19 RPL21 RPL22 RPL23 RPL23A RPL24 RPL26L1 RPL27 RPL27A RPL28 RPL3 RPL30 RPL31 RPL32 RPL35 RPL36 RPL37A RPL38 RPL4 RPL5 RPL6 RPL7 RPL7A RPL8 RPL9 RPLP0 RPLP1 RPLP2 RPN1 RPN2 RPRD1B RPS10 RPS11 RPS12 RPS13 RPS14 RPS15 RPS15A RPS16 RPS17 RPS18 RPS19 RPS2 RPS20 RPS21 RPS23 RPS24 RPS25 RPS26 RPS27 RPS27A RPS28 RPS29 RPS3 RPS3A RPS4X RPS5 RPS6 RPS6KA1 RPS6KA3 RPS7 RPS8 RPS9 RPSA RRAGC RRBP1 RRP1 RRP12 RRS1 RSL1D1 RSU1 RTCA RTCB RTL9 RTN3 RTN4 RTRAF RUFY1 RUVBL1 RUVBL2 S100A11 S100A4 S100A8 SACM1L SAE1 SAFB SAFB2 SAMHD1 SAMM50 SAR1A SARNP SARS1 SARS2 SART1 SART3 SBSN SCAF4 SCAF8 SCAMP2 SCAMP3 SCARB1 SCARB2 SCCPDH SCFD1 SCIN SCLY SCP2 SCPEP1 SDCBP SDF2L1 SDF4 SDHA SDHB SDSL SEC13 SEC16A SEC22B SEC23B SEC24B SEC24C SEC24D SEC31A SEC61A1 SEC61B SEC63 SEL1L SELENOI SEPTIN11 SEPTIN2 SEPTIN7 SEPTIN9 SERBP1 SERINC1 SERPINB1 SERPINB6 SERPINB8 SERPINH1 SET SF1 SF3A1 SF3A3 SF3B1 SF3B2 SF3B3 SFPQ SFXN1 SFXN3 SGTA SH3BGRL SH3BGRL3 SH3BP1 SH3GLB1 SH3KBP1 SHMT2 SHOX2 SIL1 SIRPA SKIC8 SLAMF8 SLC16A1 SLC16A3 SLC1A5 SLC25A1 SLC25A10 SLC25A11 SLC25A12 SLC25A13 SLC25A19 SLC25A20 SLC25A22 SLC25A24 SLC25A3 SLC25A5 SLC2A1 SLC2A5 SLC35E1 SLC3A2 SLC44A1 SLC4A1AP SLC67A1 SLC75A1 SLC7A5 SLK SLTM SMAP2 SMARCA2 SMARCA5 SMARCB1 SMARCC1 SMARCC2 SMARCD2 SMC1A SMC3 SMCHD1 SMU1 SNAP23 SND1 SNRNP200 SNRNP40 SNRNP70 SNRPA SNRPA1 SNRPB SNRPB2 SNRPD2 SNRPD3 SNRPE SNTB1 SNU13 SNX1 SNX2 SNX27 SNX3 SNX5 SNX6 SNX9 SOD1 SOD2 SON SORD SPAG9 SPATS2L SPCS2 SPCS3 SPN SPP1 SPTAN1 SPTBN1 SPTBN4 SPTLC1 SQLE SQOR SQSTM1 SRI SRM SRP14 SRP54 SRP68 SRP72 SRP9 SRPRA SRPRB SRRM1 SRRM2 SRRT SRSF1 SRSF11 SRSF2 SRSF3 SRSF5 SRSF6 SRSF7 SSB SSBP1 SSH3 SSR1 SSR4 ST13 STAT1 STAT3 STAT6 STIM1 STIP1 STK10 STK26 STK3 STK4 STMN1 STOM STOML2 STRAP STRBP STT3A STT3B STX12 STX4 STX7 STXBP2 STXBP3 SUB1 SUCLA2 SUCLG1 SUCLG2 SUGT1 SULT1A1 SUMF2 SUMO2 SUN2 SUPT5H SURF4 SWAP70 SYK SYMPK SYNCRIP SYNE3 SYNGR2 SYPL1 TAB2 TACC1 TAF15 TAGLN2 TALDO1 TAOK3 TAP1 TAP2 TAPBP TARDBP TARS1 TARS2 TBC1D10B TBC1D5 TBCA TBCB TBCE TBL1XR1 TBL2 TBXAS1 TCEA1 TCERG1 TCIRG1 TCOF1 TCP1 TECR TERF2IP TES TFG TFRC TGFB1 TGOLN2 THOC2 THOP1 THRAP3 THUMPD1 TIA1 TIAL1 TIMM44 TIMM50 TIMMDC1 TIPRL TKFC TKT TLN1 TLN2 TM9SF2 TM9SF3 TM9SF4 TMCO1 TMED10 TMED4 TMED5 TMED7 TMED9 TMEM109 TMEM165 TMEM33 TMEM43 TMEM63A TMOD3 TMPO TMT1A TMT1B TMX1 TMX3 TNPO1 TNS3 TOLLIP TOM1 TOMM22 TOMM40 TOMM70 TOP1 TOP2B TOR1A TOR1AIP1 TOR4A TPD52L2 TPI1 TPM4 TPP1 TPP2 TPR TPT1 TRA2A TRA2B TRAF3IP3 TRAM1 TRAP1 TRAPPC12 TRIM25 TRIM28 TRIM33 TRIP11 TRIP12 TRMT1 TRMT10C TRMT1L TSFM TSG101 TSLIG3B TSN TST TTC1 TTLL12 TTYH3 TUBA1C TUBB4B TUFM TWF2 TXN TXNDC12 TXNDC5 TXNL1 TXNRD1 TYMP TYROBP U2AF2 U2SURP UAP1L1 UBA1 UBA2 UBA3 UBA7 UBAP2L UBE2K UBE2M UBE2N UBE2V1 UBE4A UBQLN1 UBQLN2 UBQLN4 UBR4 UBTF UBXN4 UCHL3 UCHL5 UFD1 UFL1 UGDH UGGT1 UGP2 UMPS UNC93B1 UPF1 UPP1 UQCRB UQCRC1 UQCRC2 UQCRFS1 USO1 USP14 USP15 USP39 USP5 USP7 USP9X UTRN VAC14 VAMP8 VAPA VARS1 VASP VAT1 VAV1 VCL VCP VDAC1 VDAC2 VDAC3 VIM VKORC1L1 VPS13C VPS18 VPS26A VPS26B VPS29 VPS35 VPS36 VPS37B VPS4B VPS50 VTA1 WARS1 WASF2 WASHC5 WBP11 WDR1 WDR26 WDR33 WDR36 WDR5 WDR77 WDR82 WNK1 WTAP XPNPEP1 XPO1 XPO7 XPOT XRCC1 XRCC5 XRCC6 XRN2 YARS1 YARS2 YBX1 YIF1B YLPM1 YTHDF2 YTHDF3 YWHAZ ZC3H11A ZC3H15 ZC3H4 ZC3HAV1 ZFP91 ZFR ZMPSTE24 ZNF207 ZNF326 ZYX
